Paper: PMC2845115
Source: Rummagene, which extracts columns of genes from supplementary tables. Genes are given as human symbols even where the study used another organism, and not in the table's order.

Column: 1471-2407-10-101.nxml--Mutation
Caption: A majority of the tumors (6**4**)  Single and double mutations in C-07KRASPIK3CABRAFMETNRASAll Mutations
Genes (7): ABL1, AKT1, BRAF, KRAS, MET, NRAS, PIK3CA

Column: 1471-2407-10-101.nxml--Sequenom_s_Assay_Name; 1471-2407-10-101.nxml--Amino_Acid_Change
Caption: A majority of the tumors (6**4**)  Single and double mutations in C-07KRASPIK3CABRAFMETNRASAll Mutations
Genes (6): BRAF, HRAS, KRAS, MET, NRAS, PIK3CA

Column: 1471-2407-10-101.nxml--Unnamed_0
Caption: A majority of the tumors (6**4**)  Single and double mutations in C-07KRASPIK3CABRAFMETNRASAll Mutations
Genes (5): BRAF, KRAS, MET, NRAS, PIK3CA
